Paper: PMC7985503
Source: Rummagene, which extracts columns of genes from supplementary tables. Genes are given as human symbols even where the study used another organism, and not in the table's order.

Column: 41398_2021_Article_1288.nxml--Gene
Caption: We thus performed 25 gene-based tests for 19,8**3**  Genes detected in the MAGMA gene analysesCLDN47VPS9D116EIF5A12CWC27FHITZSWIM3TUSC5
Genes (7): TRARG1, EIF5A, VPS9D1, CLDN4, FHIT, CWC27, ZSWIM3
